Paper: PMC3398851
Source: Rummagene, which extracts columns of genes from supplementary tables. Genes are given as human symbols even where the study used another organism, and not in the table's order.

Column: 1475-2840-11-48.nxml--Gene_symbol
Caption: genes were chosen according to the results of recent GWAS and metaanalysis of GWAS [4-**1**]  Primer and probesActbBDNFETV5FAIM2FTOGNPDA2LYPLAL1MC4RMTCH2NRXN3NEGR1KCTD15SEC16BTFAP2BTMEM18
Genes (14): FAIM2, LYPLAL1, NEGR1, NRXN3, SEC16B, MC4R, TFAP2B, FTO, GNPDA2, MTCH2, TMEM18, ETV5, BDNF, KCTD15
